Paper: PMC6486441
Gene lists read by software from the paper's tables and supplementary files (Rummagene). Names were converted to human gene symbols, whatever the organism studied; row order is not kept.

Column: v1.xml-Table_1-Gene_ID
Genes (25): TLR6, PTX4, TLR2, NOD1, ARHGEF2, SAA1, NOD2, CD14, MARCO, TLR8, PTX3, COLEC12, AIM2, MRC1, TLR9, FCN2, TLR4, TLR1, CLEC4E, TLR7, TLR5, FCN1, MBL2, TLR3, CLEC7A

Column: v1.xml-Table_2-Unnamed_0
Genes (13): CD14, FCN2, TLR7, MARCO, TLR2, LBP, CD209, AIM2, TLR4, TLR3, NLRC4, CLEC6A, CLEC4E

Column: v1.xml-Table_3-Bleeding_on_Probing
Genes (23): CD14, TLR3, NOD2, TLR9, PTX3, ZBP1, FCN1, CLEC6A, NOD1, TLR5, COLEC12, TLR8, NAIP, IFIH1, CRP, PTX4, TLR7, TLR4, MBL2, CD209, FCN2, CLEC4E, TLR6

Column: v1.xml-Table_4-Gene_ID
Genes (6): SAA1, CD14, NOD2, NAIP, TLR2, CLEC7A
